Paper: PMC12823428 (part 3 of 3)
Source: Rummagene, which extracts columns of genes from supplementary tables. Genes are given as human symbols even where the study used another organism, and not in the table's order.

Column: 43587_2025_1018_MOESM6_ESM.csv--exposure
Genes (1974): A1BG, AAMDC, AARSD1, ABHD14B, ABO, ACAA1, ACADM, ACADSB, ACAN, ACE, ACE2, ACHE, ACOT13, ACOX1, ACP1, ACP5, ACP6, ACRBP, ACRV1, ACTA2, ACVRL1, ACY3, ACYP1, ADA, ADA2, ADAM12, ADAM15, ADAM22, ADAM23, ADAM8, ADAM9, ADAMTS13, ADAMTS15, ADAMTS16, ADAMTS4, ADAMTS8, ADAMTSL2, ADAMTSL4, ADAMTSL5, ADD1, ADGRB3, ADGRD1, ADGRE1, ADGRE2, ADGRE5, ADGRF5, ADGRG1, ADGRV1, ADH1B, ADH4, ADIPOQ, ADM, AFAP1, AFM, AFP, AGER, AGR2, AGR3, AGRN, AGRP, AGT, AGXT, AHCY, AHNAK, AHNAK2, AHSG, AHSP, AIDA, AIF1, AIF1L, AKAP12, AKR7L, AKT3, ALCAM, ALDH1A1, ALDH3A1, ALDH5A1, ALPI, ALPP, AMBN, AMBP, AMIGO2, AMN, AMOT, AMOTL2, AMPD3, AMY2A, AMY2B, ANG, ANGPT1, ANGPT2, ANGPTL1, ANGPTL2, ANGPTL3, ANGPTL4, ANGPTL7, ANKMY2, ANPEP, ANXA11, ANXA2, ANXA3, ANXA4, ANXA5, AOC1, AOC3, AP1G2, APBB1IP, APCS, APEX1, APOA1, APOA2, APOA4, APOBR, APOC1, APOD, APOE, APOF, APOH, APOL1, APOM, APP, APPL2, APRT, ARB2A, AREG, ARFIP1, ARG1, ARG2, ARHGAP25, ARHGAP45, ARHGAP5, ARHGEF10, ARHGEF5, ARL2BP, ARSA, ARSB, ART3, ART5, ASAH1, ASAH2, ASGR1, ASGR2, ASPN, ASPSCR1, ASRGL1, ATOX1, ATP5IF1, ATP6V1G2, ATRAID, ATRN, ATXN10, ATXN2L, ATXN3, AXIN1, AXL, AZU1, B2M, B3GNT7, B4GALT1, B4GAT1, BACC1, BAG3, BAIAP2, BANK1, BCAM, BCAN, BCAT1, BCHE, BCL2, BCL2L11, BCL2L15, BDNF, BGLAP, BGN, BIN2, BLMH, BLVRB, BMP10, BMP4, BMP6, BMPER, BOC, BOLA1, BPIFA2, BPIFB1, BPIFB2, BRK1, BRSK2, BSG, BST1, BST2, BTC, BTD, BTN1A1, BTN2A1, BTN3A2, C19orf12, C1QA, C1QL2, C1QTNF1, C1QTNF5, C1QTNF6, C1QTNF9, C1R, C1RL, C1S, C1orf116, C1orf56, C2, C2CD2L, C2orf69, C3, C4BPB, C5, C6orf58, C7, C8B, C9, C9orf40, CA1, CA11, CA12, CA13, CA14, CA2, CA3, CA4, CA5A, CA6, CA9, CACNB3, CACYBP, CALB1, CALB2, CALCA, CALCB, CALCOCO1, CAMKK1, CANT1, CAPG, CAPS, CARHSP1, CASP1, CASP10, CASP3, CASP7, CASP8, CASP9, CAT, CBLIF, CBLN4, CBS, CC2D1A, CCDC134, CCDC50, CCDC80, CCER2, CCL11, CCL13, CCL14, CCL15, CCL16, CCL17, CCL18, CCL19, CCL2, CCL20, CCL21, CCL22, CCL23, CCL24, CCL25, CCL26, CCL27, CCL28, CCL3, CCL4, CCL5, CCL7, CCL8, CCN1, CCN2, CCN3, CCN4, CCN5, CCNE1, CCS, CD101, CD109, CD14, CD160, CD163, CD164, CD164L2, CD177, CD1C, CD2, CD200, CD200R1, CD207, CD209, CD22, CD226, CD244, CD248, CD27, CD274, CD276, CD28, CD2AP, CD300A, CD300C, CD300E, CD300LF, CD300LG, CD302, CD33, CD34, CD36, CD38, CD4, CD40, CD46, CD48, CD5, CD55, CD58, CD59, CD5L, CD6, CD63, CD69, CD7, CD70, CD72, CD74, CD79B, CD80, CD83, CD84, CD86, CD8A, CD99, CD99L2, CDA, CDC27, CDCP1, CDH1, CDH15, CDH17, CDH2, CDH23, CDH3, CDH5, CDH6, CDHR1, CDHR2, CDHR5, CDKN1A, CDNF, CDON, CDSN, CEACAM1, CEACAM16, CEACAM19, CEACAM20, CEACAM21, CEACAM5, CEACAM6, CEACAM8, CEBPB, CELA2A, CELA3A, CELSR2, CEMIP2, CENPF, CEP112, CEP152, CEP170, CEP20, CEP43, CEP85, CERT1, CES1, CES2, CES3, CETN2, CETN3, CFB, CFC1, CFD, CFH, CFHR2, CFHR4, CFHR5, CFI, CFP, CGREF1, CHAC2, CHAD, CHCHD10, CHCHD6, CHGA, CHGB, CHI3L1, CHIT1, CHL1, CHLSN, CHMP1A, CHMP6, CHRDL2, CIAPIN1, CILP, CIT, CKAP4, CLC, CLEC10A, CLEC11A, CLEC12A, CLEC14A, CLEC1A, CLEC1B, CLEC3B, CLEC4A, CLEC4C, CLEC4D, CLEC4G, CLEC4M, CLEC5A, CLEC6A, CLEC7A, CLGN, CLIC5, CLIP2, CLMP, CLPS, CLSPN, CLSTN2, CLSTN3, CLU, CLUL1, CNDP1, CNP, CNPY2, CNPY4, CNTN1, CNTN2, CNTN3, CNTN4, CNTN5, CNTNAP2, CNTNAP4, COCH, COL15A1, COL18A1, COL1A1, COL24A1, COL28A1, COL2A1, COL4A1, COL5A1, COL6A3, COL9A1, COLEC12, COMMD1, COMP, COMT, COQ7, CPA1, CPA2, CPA4, CPB1, CPB2, CPE, CPM, CPOX, CPPED1, CPQ, CPVL, CPXM1, CPXM2, CR1, CR2, CRACR2A, CREG1, CRELD1, CRELD2, CRH, CRHBP, CRIM1, CRIP2, CRIPTO, CRISP2, CRISP3, CRLF1, CRNN, CRTAC1, CRTAM, CRTAP, CRYBB1, CRYBB2, CRYGD, CRYM, CRYZL1, CSDE1, CSF1, CSF1R, CSF2, CSF2RB, CSF3, CSF3R, CSNK1D, CSPG4, CST1, CST3, CST5, CST6, CST7, CSTB, CTBS, CTF1, CTHRC1, CTRB1, CTRC, CTRL, CTSB, CTSC, CTSD, CTSE, CTSF, CTSH, CTSL, CTSO, CTSS, CTSV, CTSZ, CUZD1, CWC15, CX3CL1, CXADR, CXCL1, CXCL10, CXCL11, CXCL12, CXCL13, CXCL14, CXCL16, CXCL17, CXCL3, CXCL5, CXCL6, CXCL8, CXCL9, CYB5R2, CYTL1, DAG1, DAPK2, DAPP1, DARS1, DBH, DBI, DBNL, DCBLD2, DCC, DCTPP1, DCUN1D1, DCXR, DDAH1, DDC, DDHD2, DDI2, DDR1, DDT, DGCR6, DHRS4L2, DKK1, DKK3, DKK4, DKKL1, DLK1, DLL1, DNAJA4, DNAJB6, DNAJB8, DNAJC21, DNAJC6, DNER, DNM1, DNM3, DNMBP, DNPH1, DOC2B, DPEP1, DPEP2, DPP10, DPP4, DPP6, DPP7, DPT, DPY30, DRAXIN, DRC8, DRG2, DSC2, DSCAM, DSG2, DSG3, DSG4, DTD1, DTX3, DTYMK, DUSP29, DXO, DYNC1H1, DYNLT1, DYNLT3, EBAG9, ECHDC3, ECHS1, ECI2, ECM1, EDAR, EDDM3B, EDIL3, EDN1, EFCAB14, EFEMP1, EFHD1, EFNA1, EFNA4, EGF, EGFL7, EGFLAM, EGFR, EGLN1, EHBP1, EHD3, EIF2AK2, EIF2AK3, EIF4G3, ELN, ELOA, ENAH, ENDOU, ENG, ENO1, ENO2, ENO3, ENPEP, ENPP2, ENPP5, ENPP6, ENPP7, ENTPD2, ENTPD5, ENTPD6, ENTR1, EPCAM, EPHA1, EPHA2, EPHA4, EPHB4, EPHB6, EPHX2, EPO, EPPK1, EPS8L2, ERBB2, ERBB3, ERBB4, EREG, ERI1, ERMAP, ERN1, ERP44, ESAM, ESM1, ESYT2, EVI5, EXTL1, EZR, F10, F11, F11R, F12, F13B, F2, F2R, F3, F7, FABP1, FABP2, FABP3, FABP5, FABP6, FABP9, FADD, FAM13A, FAM171B, FAM20A, FAM3B, FAM3C, FAM3D, FAP, FARSA, FAS, FASLG, FBLN2, FBN2, FBP1, FCAMR, FCAR, FCER1A, FCER2, FCGR2A, FCGR2B, FCGR3B, FCN1, FCN2, FCRL1, FCRL2, FCRL3, FCRL5, FCRL6, FCRLB, FDX1, FES, FETUB, FGA, FGF19, FGF2, FGF23, FGF5, FGFBP1, FGFBP2, FGFBP3, FGFR2, FGFR4, FGL1, FGR, FHIT, FIS1, FKBP1B, FKBP4, FKBP5, FKBP7, FKBPL, FLRT2, FLT1, FLT3LG, FLT4, FN1, FNDC1, FOLH1, FOLR1, FOLR2, FOLR3, FOXJ3, FOXO1, FRZB, FSHB, FST, FSTL1, FSTL3, FTCD, FUCA1, FUOM, FURIN, FUT8, FXN, FXYD5, GABARAP, GABARAPL1, GADD45GIP1, GAL, GALNT10, GALNT2, GALNT3, GALNT5, GALNT7, GART, GAS2, GAS6, GASK1A, GAST, GATD3, GBP1, GBP2, GBP4, GC, GCHFR, GCNT1, GDF15, GDF2, GDNF, GET3, GFAP, GFER, GFRA1, GFRA2, GFRA3, GFRAL, GGACT, GGCT, GGH, GGT1, GGT5, GHR, GHRL, GIMAP7, GIMAP8, GIPC2, GIPC3, GKN1, GLB1, GLO1, GLRX, GLRX5, GLT8D2, GM2A, GMFG, GMPR, GMPR2, GNAS, GNLY, GNPDA1, GNPDA2, GOLGA3, GOLM2, GORASP2, GP1BA, GP1BB, GP2, GP5, GP6, GPA33, GPC1, GPC5, GPD1, GPHA2, GPIHBP1, GPNMB, GPR158, GPR15LG, GPR37, GPRC5C, GRHPR, GRIK2, GRK5, GRN, GRP, GSN, GSR, GSTA1, GSTA3, GSTM4, GSTP1, GSTT2B, GUCA2A, GUSB, GYS1, GZMA, GZMB, GZMH, HADH, HAGH, HAVCR1, HAVCR2, HBEGF, HBQ1, HBZ, HCLS1, HDDC2, HDGF, HEBP1, HEG1, HEPACAM2, HEXIM1, HGF, HGFAC, HIP1, HIP1R, HLA-A, HLA-DRA, HLA-E, HMBS, HMCN2, HMOX1, HMOX2, HNMT, HPCAL1, HPGDS, HPSE, HRC, HRG, HS1BP3, HS3ST3B1, HS6ST1, HSBP1, HSD11B1, HSD17B14, HSDL2, HSPA1A, HSPA2, HSPB1, HSPG2, HYAL1, HYOU1, ICA1, ICAM1, ICAM2, ICAM3, ICAM4, ICAM5, ICOSLG, IDI2, IDO1, IDUA, IFI30, IFIT3, IFNAR1, IFNG, IFNGR1, IFNGR2, IFNL1, IFNLR1, IGDCC4, IGF1R, IGF2R, IGFBP1, IGFBP3, IGFBP6, IGFBP7, IGFBPL1, IGHMBP2, IGSF21, IGSF3, IGSF8, IGSF9, IL10, IL10RA, IL10RB, IL12B, IL12RB1, IL12RB2, IL15, IL15RA, IL16, IL17C, IL17D, IL17F, IL17RA, IL17RB, IL18, IL18BP, IL18R1, IL18RAP, IL19, IL1R1, IL1R2, IL1RAP, IL1RN, IL20RB, IL22, IL22RA1, IL2RA, IL31, IL31RA, IL32, IL33R, IL34, IL36A, IL36G, IL36R, IL4R, IL5RA, IL6, IL6R, IL6ST, IL7, IL7R, IMMT, IMPA1, INHBB, INHBC, INPP1, INPP5D, INSL4, INSL5, INSR, IPCEF1, IQGAP2, IRAK4, ISLR2, ISM1, IST1, ITGA11, ITGA2, ITGA5, ITGA6, ITGAL, ITGAM, ITGAV, ITGB1, ITGB2, ITGB5, ITGB6, ITGB7, ITGBL1, ITIH1, ITIH3, ITIH4, ITIH5, ITM2A, ITPA, ITPR1, JAM2, JAM3, JCHAIN, KAZALD1, KDM3A, KDR, KEL, KHK, KIAA0319, KIF1C, KIF22, KIR2DL2, KIR2DL3, KIR2DS4, KIR3DL1, KIR3DL2, KIRREL2, KIT, KITLG, KLB, KLK1, KLK10, KLK11, KLK12, KLK13, KLK14, KLK15, KLK3, KLK4, KLK6, KLK7, KLK8, KLKB1, KLRB1, KLRD1, KLRF1, KLRK1, KRT18, KRT19, KRT5, KYAT1, KYNU, LACRT, LACTB2, LAG3, LAIR1, LAIR2, LAMA4, LAMB1, LAMP2, LAMP3, LATS1, LAYN, LBP, LCAT, LCN15, LCN2, LCP1, LDLR, LDLRAP1, LECT2, LEFTY2, LEP, LEPR, LGALS1, LGALS3, LGALS3BP, LGALS4, LGALS8, LGALS9, LGMN, LHB, LHPP, LIFR, LILRA2, LILRA3, LILRA5, LILRA6, LILRB1, LILRB2, LILRB4, LILRB5, LIPF, LMNB1, LMOD1, LONP1, LPA, LPCAT2, LPL, LPO, LRCH4, LRG1, LRIG1, LRIG3, LRP1, LRP11, LRPAP1, LRRC25, LRRC37A2, LRRC38, LRRFIP1, LRRN1, LRTM2, LSM8, LSP1, LTA, LTA4H, LTB, LTBP2, LTBP3, LTBR, LUZP2, LXN, LY6D, LY75, LY9, LY96, LYN, LYPD3, LYPD8, LYSMD3, LYVE1, LYZL2, LZTFL1, M6PR, MAD1L1, MAMDC2, MAMDC4, MAN1A2, MAN2B2, MANEAL, MANF, MANSC1, MANSC4, MAP2, MAP2K1, MAP4K5, MAPK13, MAPK9, MAPKAPK2, MAPRE3, MARCO, MASP1, MATN2, MATN3, MAX, MB, MBL2, MCAM, MCEE, MCEMP1, MCFD2, MCTS1, MDGA1, MDH1, MDK, MECR, MEGF10, MEGF11, MEGF9, MELTF, MEP1A, MEP1B, MEPE, MERTK, MET, METAP1D, METAP2, MFAP4, MFAP5, MFGE8, MGLL, MGMT, MIA, MICALL2, MIF, MILR1, MINDY1, MINK1, MITD1, MLN, MME, MMP1, MMP10, MMP12, MMP13, MMP3, MMP7, MMP8, MMP9, MMUT, MOCS2, MOG, MPHOSPH8, MPI, MPO, MRC1, MRI1, MRPL58, MSLN, MSMB, MSR1, MSRA, MST1, MSTN, MTHFD2, MTHFSD, MTIF3, MTSS1, MTUS1, MUC13, MUC16, MUC2, MVK, MXRA8, MYBPC1, MYDGF, MYL4, MYO9B, MYOC, MYOM2, MYOM3, MZB1, MZT1, NAA80, NAAA, NADK, NAGA, NAGK, NAGPA, NAP1L4, NAPRT, NBL1, NCAM1, NCAM2, NCAN, NCF2, NCR1, NCR3LG1, NCS1, NECTIN2, NECTIN4, NELL1, NELL2, NENF, NEO1, NEXN, NFASC, NFATC1, NFATC3, NFKB1, NFKBIE, NFU1, NGRN, NHERF1, NHERF2, NHLRC3, NID1, NID2, NINJ1, NIT1, NIT2, NME3, NMI, NMNAT1, NOMO1, NOS1, NOS2, NOTCH1, NOTCH2, NOTCH3, NPC2, NPDC1, NPHS1, NPL, NPPB, NPTX1, NPTX2, NPTXR, NPY, NRCAM, NRGN, NRP1, NRP2, NSFL1C, NT5C, NT5C1A, NT5C3A, NT5E, NTF3, NTRK2, NTRK3, NUB1, NUBP1, NUCB2, NUDT16, NUDT2, NUDT5, NUMB, NXPH3, OBP2B, OCLN, ODAM, OGA, OGFR, OGN, OLFM4, OLR1, OMD, OMG, OMP, OPLAH, OPTC, ORM1, OSCAR, OSM, OSMR, OSTN, OTOA, OXT, P4HB, PACS2, PADI2, PADI4, PAEP, PAFAH1B3, PAG1, PALM, PALM2AKAP2, PALM3, PAM, PAMR1, PAPPA, PARD3, PARK7, PARP1, PAXX, PBLD, PCBD1, PCDH1, PCDH12, PCDH17, PCDH7, PCDH9, PCDHB15, PCOLCE, PCSK7, PCSK9, PDCD1, PDCD1LG2, PDCD5, PDCD6, PDE5A, PDGFC, PDGFRA, PDGFRB, PDIA4, PDIA5, PDZD2, PDZK1, PEAR1, PEBP1, PECAM1, PECR, PENK, PEPD, PER3, PF4, PFKFB2, PGD, PGF, PGLYRP1, PGLYRP2, PGLYRP4, PGR, PHACTR2, PHYKPL, PI16, PI3, PIBF1, PIGR, PIK3AP1, PIK3IP1, PILRA, PILRB, PINLYP, PKD1, PKD2, PKLR, PKN3, PLA2G10, PLA2G15, PLA2G1B, PLA2G2A, PLA2G4A, PLA2G7, PLAT, PLAU, PLAUR, PLB1, PLCB2, PLEKHO1, PLG, PLIN3, PLPBP, PLSCR3, PLTP, PLXDC1, PLXDC2, PLXNA4, PLXNB2, PM20D1, PMM2, PNLIP, PNLIPRP1, PNLIPRP2, PNMA1, PODXL, PODXL2, POF1B, POMC, PON1, PON2, PON3, POSTN, PPCDC, PPIE, PPL, PPME1, PPP1R14A, PPP1R14D, PPP1R9B, PPP2R5A, PPP3R1, PRAP1, PRCP, PRDX1, PRDX2, PRDX5, PRDX6, PRELP, PRG2, PRG3, PRKAB1, PRKAR2A, PRKD2, PRKG1, PRL, PRND, PROC, PROCR, PROK1, PROS1, PRR4, PRRT3, PRSS2, PRSS22, PRSS27, PRSS53, PRSS8, PRTFDC1, PRTG, PRTN3, PRUNE2, PSAP, PSAPL1, PSCA, PSG1, PSMD9, PSME1, PSME2, PSMG3, PSMG4, PSPN, PSRC1, PSTPIP2, PTGDS, PTGES2, PTGR1, PTH1R, PTK7, PTN, PTP4A3, PTPRB, PTPRC, PTPRF, PTPRH, PTPRK, PTPRM, PTPRN2, PTPRS, PTPRZ1, PTS, PTX3, PVALB, PVR, PXDNL, PXN, PYDC1, PYY, PZP, QDPR, QPCT, QSOX1, RAB11FIP3, RAB2B, RAB44, RAB6A, RABEP1, RABEPK, RABGAP1L, RALB, RALY, RARRES1, RARRES2, RASSF2, RBKS, RBM17, RBP1, RBP2, RBP5, RBP7, RBPMS, RBPMS2, RECK, REEP4, REG1A, REG1B, REG3A, REG3G, REG4, RELB, RELT, REN, RET, RETN, RGMA, RGMB, RHOC, RIDA, RIGI, RILPL2, RLN2, RNASE1, RNASE10, RNASE3, RNASE4, RNASE6, RNASEH2A, RNASET2, RNF149, RNF43, RNF5, ROBO1, ROBO2, ROBO4, ROR1, RPA2, RPE, RRM2, RRM2B, RSPO1, RSPO3, RTBDN, RTN4IP1, RTN4R, RWDD1, S100A11, S100A12, S100A13, S100A14, S100A16, S100A3, S100A4, S100P, SAA4, SAMD9L, SAT2, SAXO6, SBSN, SCAMP3, SCARA5, SCARB2, SCARF1, SCARF2, SCG3, SCGB1A1, SCGB3A1, SCGB3A2, SCGN, SCLY, SCN4B, SCPEP1, SCRG1, SCRN1, SDC1, SDC4, SDCCAG8, SDK2, SEC31A, SEL1L, SELE, SELENOP, SELL, SELP, SELPLG, SEMA3F, SEMA3G, SEMA4D, SEMA6C, SEMA7A, SEPTIN3, SEPTIN8, SEPTIN9, SERPINA1, SERPINA11, SERPINA12, SERPINA3, SERPINA4, SERPINA5, SERPINA6, SERPINA9, SERPINB1, SERPINB5, SERPINB6, SERPINB8, SERPINB9, SERPINC1, SERPIND1, SERPINE1, SERPINE2, SERPINF1, SERPINF2, SERPING1, SERPINH1, SERPINI1, SERPINI2, SESTD1, SETMAR, SEZ6, SEZ6L, SEZ6L2, SF3B4, SFRP1, SFRP4, SFTPA1, SFTPA2, SFTPD, SGSH, SH2B3, SH3BP1, SH3GLB2, SHBG, SHH, SHISA5, SHMT1, SHPK, SIAE, SIGLEC1, SIGLEC10, SIGLEC15, SIGLEC5, SIGLEC6, SIGLEC7, SIGLEC8, SIGLEC9, SIL1, SIRPA, SIRPB1, SIRT2, SIT1, SKAP1, SLA2, SLAMF1, SLAMF6, SLAMF7, SLAMF8, SLC16A1, SLC27A4, SLC39A14, SLC39A5, SLC4A1, SLC51B, SLIT2, SLITRK1, SLITRK6, SLMAP, SLURP1, SMAD3, SMAD5, SMOC1, SMOC2, SMPD1, SMPD3, SMPDL3A, SNAP25, SNAP29, SNCA, SNCG, SNED1, SNX15, SNX18, SNX2, SNX9, SOD2, SOD3, SORBS1, SORCS2, SORD, SORT1, SOST, SPAG1, SPARC, SPARCL1, SPESP1, SPINK1, SPINK2, SPINK4, SPINK5, SPINK6, SPINK8, SPINT1, SPINT2, SPINT3, SPOCK1, SPON1, SPON2, SPP1, SPRED2, SPRR3, SPRY2, SPTLC1, SSC4D, SSC5D, ST3GAL1, ST6GAL1, STAB2, STAT2, STC1, STC2, STK4, STX16, STX3, STX7, STX8, STXBP1, SUGP1, SULT1A1, SULT2A1, SUMF1, SUMF2, SUOX, SUSD1, SUSD2, SUSD4, SUSD5, SV2A, SWAP70, TACC3, TACSTD2, TAFA5, TALDO1, TBC1D17, TBC1D23, TBCA, TBCC, TCL1A, TCN1, TCN2, TCTN3, TDP1, TDRKH, TEF, TEK, TEX101, TF, TFF1, TFF2, TFF3, TFPI, TFPI2, TFRC, TG, TGFA, TGFB1, TGFB2, TGFBI, TGFBR3, TGM2, TGOLN2, THBD, THBS2, THBS4, THOP1, THPO, THSD1, THTPA, THY1, TIE1, TIGAR, TIGIT, TIMD4, TIMM10, TIMP2, TIMP3, TIMP4, TINAGL1, TIPE2, TJAP1, TK1, TLR1, TLR3, TLR4, TMED8, TMEM106A, TMEM132A, TMEM25, TMPRSS11D, TMPRSS15, TMPRSS5, TMSB10, TNC, TNF, TNFAIP2, TNFAIP8, TNFRSF10A, TNFRSF10B, TNFRSF10C, TNFRSF11A, TNFRSF11B, TNFRSF12A, TNFRSF13B, TNFRSF13C, TNFRSF14, TNFRSF17, TNFRSF19, TNFRSF1A, TNFRSF1B, TNFRSF21, TNFRSF4, TNFRSF6B, TNFRSF8, TNFRSF9, TNFSF10, TNFSF11, TNFSF12, TNFSF13, TNFSF13B, TNFSF14, TNFSF8, TNN, TNR, TNXB, TOP1, TOP2B, TOR1AIP1, TP53, TP53BP1, TP53I3, TPK1, TPMT, TPP1, TPPP3, TPSAB1, TPSD1, TRAF2, TRDMT1, TREH, TREM2, TREML2, TRIAP1, TRIM25, TRIM40, TRIM5, TRIM58, TSPAN1, TSPAN8, TSPYL1, TST, TTF2, TTR, TWF2, TXN, TXNDC15, TXNDC5, TXNDC9, TXNL1, TYMP, TYRO3, TYRP1, UBAC1, UBE2B, UBE2L6, ULBP2, UMOD, UNC5D, UNC79, UROD, UROS, USP28, USP8, UXS1, VAMP5, VAMP8, VASH1, VASN, VAT1, VAV3, VCAM1, VCAN, VEGFA, VEGFB, VEGFC, VEGFD, VGF, VIT, VMO1, VNN1, VNN2, VSIG10, VSIG10L, VSIG2, VSIG4, VSIR, VSNL1, VSTM1, VSTM2L, VTCN1, VTI1A, VWA1, VWC2, VWC2L, VWF, WARS1, WASF1, WASF3, WASHC3, WASL, WFDC1, WFDC12, WFDC2, WFIKKN1, WFIKKN2, WIF1, WNT9A, WWP2, XCL1, XPNPEP2, XRCC4, YAP1, YES1, YOD1, ZBP1, ZBTB16, ZFYVE19, ZNRF4, ZP3, ZPR1

Column: 43587_2025_1018_MOESM7_ESM.xlsx-fig7-PROTEIN
Genes (53): ACE, ADAM8, APOE, C1orf56, CALB1, CCL25, CD33, CD80, CEACAM19, CEACAM20, CHRDL2, CNPY4, DPP10, DSC2, DSG2, F11, FCGR3B, FOLR3, GGH, GNLY, GPNMB, HNMT, HPGDS, IL12RB1, IL17RB, IL1R1, IL1R2, LAYN, LECT2, LGALS9, MEGF9, MMP13, MPO, NT5C1A, NUDT16, PILRA, PON3, PVR, PXN, RAB44, RILPL2, RNF149, RNF43, SFTPA2, SFTPD, SH2B3, SPINK5, SPINK6, SSC4D, TGFBR3, TOR1AIP1, VASN, WARS1
